Source: Rummagene, which extracts columns of genes from supplementary tables. Genes are given as human symbols even where the study used another organism, and not in the table's order.

Genes (15): ARF1, CDC42, KRAS, RAB10, RAB1A, RAB21, RAB22A, RAB27B, RAB5A, RAC1, RAP1B, RASL10A, RHEB, RHOB, RHOG
Column: ijo-67-02-05769.nxml-Table_II-Small_GTPase

Paper: PMC12272223
